Source: Rummagene, which extracts columns of genes from supplementary tables. Genes are given as human symbols even where the study used another organism, and not in the table's order.

Genes (118): ABI3BP ABRAXAS1 AKR1B10 ANPEP APOBEC3C AQP1 ARHGAP18 ARHGAP22 ARL6IP1 ATP5MK BBC3 BRD3 BRWD1 CAMLG CCR1 CD109 CD86 CEP19 CETN2 CLEC2B CMTM8 CNIH3 CTNNBIP1 DDIT4L DRAM2 DVL2 E2F7 EBF3 EDNRA EFHB EFNB1 ELFN2 FERMT1 FKBP10 FOXQ1 FRMD4A FUZ GAS1 GLDC GLI3 GLIS1 GNG2 GUCD1 HMOX1 HS1BP3 HSPA4L ID4 IGDCC4 IRX5 ITM2C JMJD1C KCTD17 KRR1 MAF MAF1 MAFB MAN1A1 MPP1 MYBPH NADK2 NR0B1 NR1D1 NRN1 PBX1 PCMTD1 PDGFRA PEG10 PHLDA1 PMAIP1 PPARG PPP2R3A PRKCE PTGFR RAB42 RAI2 RAP2B REPS1 RESF1 RGS17 RNF144A RPA4 RPAIN RPP25L RPS2 RSF1 RSPO2 SESN1 SHOX2 SIPA1L2 SLC25A23 SLC2A4RG SOX4 SPATA6 SPRED1 ST13 ST3GAL5 SYMPK SYNDIG1 SYNE3 TBX3 TCEAL8 THEMIS2 TKT TLE1 TMEM205 TNFRSF21 TRIM63 TRPC1 TRPS1 TSPAN14 UBL3 USP22 VPS37D WNT3 ZFYVE19 ZNF106 ZNF521 ZNF616
Column: pone.0020389.s002.doc-0-Gene_Names
Caption: arrays 369 up-regulated and 166 down-regulated genes were found to be significant (Supplemental table S1,**S2**)  Genes down-regulated by S1P treatment in human mesoangioblasts(DOC)  Click here for additional data file

Genes (264): ABL2 ACAD9 ACTA2 ACTB ACTG1 ADM AFDN ALPK2 AMOTL2 ANKRD13A ANKRD54 AOPEP ARHGAP17 ARNT2 ASB1 ASNS ATAD2 ATP10A ATP1B1 ATP6V1E1 AXL B4GALT4 BACH1 BAZ1A BEX1 BEX2 BMAL2 CACNA1C CALD1 CAPZA1 CASP3 CAVIN1 CCN1 CCN2 CDK5RAP1 CDK7 CEMIP CGNL1 CIAPIN1 CITED2 CLN3 CNN1 CNOT7 COL11A1 COL12A1 COL4A1 COL4A2 CRIM1 CSRP2 CTNND1 CYB5R3 DAAM2 DCTN5 DDHD2 DDX24 DGKD DHFR DIDO1 DKK1 DKK3 DLGAP4 DRAM1 DZIP1L E2F6 EFEMP1 ENC1 EPG5 EXOSC9 FARSA FAS FASTKD2 FBLIM1 FBXO28 FERMT2 FGF1 FGF2 FHL1 FHL2 FHOD3 FRY FSTL1 FZD7 GADD45B GATA6 GATB GIPR GLS GPATCH2 GRAMD2B GREM1 GRK6 GTF2A2 GYG1 HACD1 HCCS HERC4 HGS HLA-C ICAM1 IGFBP7 IRF2BP1 ITGA11 ITGAV JRK KCNJ12 KCTD5 KIAA1191 KIF23 KLF5 KLHL29 KNSTRN KRT34 KRTAP1-5 KRTAP2-4 LAMC1 LCE1A LDHA LETM1 LGALS8 LGMN LIMS2 LMCD1 LMO7 LMOD1 LOX LOXL3 LRMDA LRRN3 LSG1 MACIR MAGI2 MALT1 MAP3K14 MCM3AP MCM4 MEST MET MGLL MKX MORF4L2 MT-CO1 MT2A MYBL1 MYH9 NAV3 NDFIP2 NEXN NPR3 NRP2 NUP43 NUP62 OAZ1 OPTN OXTR P3H2 PAK1IP1 PARK7 PARVA PAWR PDLIM5 PIM1 PKD2 PLEKHG3 PLK2 POGLUT2 POLM POLR1C PPFIA1 PPP1R13L PPP2CA PPP2R2D PRKAG2 PRKD1 PSEN1 PSMD12 PSMD14 PSME3 PTCD3 PTPN1 PWP2 RAB3B RABGEF1 RAF1 RAN RASSF7 RBM14 RBM28 RHO RMND5B RPL31 RPS2 SAR1B SEMA6D SENP3 SERPINB2 SERPINE1 SFRP4 SGK1 SGPL1 SH2D5 SHB SIRAL1 SKIC3 SLC25A28 SLC38A1 SLC4A1AP SLC4A4 SLC6A19 SLC7A1 SLC7A5 SLPI SMAD3 SNRPA1 SNX25 SOD2 SORT1 SPATS2L SPCS3 SPDL1 SPRING1 SPTLC2 STAT1 SULF1 SYNPO2 TACC1 TACSTD2 TAGLN TBC1D2 TCF15 TCP11L1 TFPI2 TIMM23 TMEM150A TMEM245 TMEM38A TMX2 TNFRSF11B TPD52L1 TPM1 TPM3 TRIM35 TRIM37 TRIO TRRAP TSEN2 TUBB4B TUBB6 TUBG1 TUFT1 UBC UGCG ULK3 USP35 VANGL1 WDHD1 WDR1 WDR74 WSB2 WWC2 ZC3H12A ZDHHC7 ZNF212 ZNF26 ZNF274
Column: pone.0020389.s001.doc-0-GeneNames
Caption: four arrays 369 up-regulated and 166 down-regulated genes were found to be significant (Supplemental **table S1**)  Genes up-regulated by S1P treatment in human mesoangioblasts(DOC)  Click here for additional data file

Paper: PMC3101247
